Gene lists read by software from the paper's tables and supplementary files (Rummagene). Names were converted to human gene symbols, whatever the organism studied; row order is not kept.

Genes (149): CXCR6, CD3E, GMFG, NCF4, ITK, IKZF3, IL21R, C1QB, CD2, CORO1A, CD84, PLEKHO1, ITGB7, IRF8, PLEK, CD27, ARHGAP25, PTPRC, NKG7, CST7, CD52, LILRB2, CCL5, IPCEF1, CXCL13, ARHGDIB, UBASH3A, LCP2, AIF1, CD4, GZMK, TYROBP, PTPN7, SPI1, IRF1, APOBEC3G, SELPLG, CXCL11, TAP2, ITGAL, CD38, ARHGEF6, RUNX3, TRAF3IP3, SASH3, PYHIN1, VSIG4, SIRPG, GIMAP4, IDO1, SP140, CTSW, SH2D2A, CD53, NCKAP1L, LCK, HCLS1, CLEC7A, IL12RB1, VAV1, FCER1G, RAB20, DOCK2, RASSF4, SIT1, PLXNC1, CXCL9, DENND1C, PLA2G2D, NOD2, MFNG, ICOS, FLI1, CD8A, ALOX5, CCR5, CD48, TRPV2, SH2B3, CD37, DOCK10, BATF, MAP4K1, PTPRCAP, GLRX, IL2RG, CYTH4, ADAMDEC1, CD86, BCL11B, PRKCH, CLEC4A, CD8B, GPR65, SH2D1A, CCR1, TOX, RHOH, SLAMF7, GPR18, PIK3CG, IL10RA, HCK, CD74, ADAP2, LCP1, CXCL10, CXCR3, GIMAP6, TLR1, SLCO2B1, DOK2, SIGLEC1, TFEC, GPR171, CD72, SLAMF1, PSMB10, LYZ, TLR4, EVI2B, BTK, PIP4K2A, SDC3, CYTIP, FPR3, CD96, CTSS, C1QA, GZMA, GMIP, SYK, MS4A6A, PSTPIP1, ITGB2, LAPTM5, CD247, CSF1R, CD3D, SAMHD1, PRKCD, LAX1, SLAMF8, CD3G, CD163, HK3, CYBB, APOL3, P2RY10
Column: Table_2.xls-工作簿1-Table_S2_Generation_of_gene_features_across_different_algorithms_for_distinguishing_MPM_immune_subtypes; Table_3.xls-工作簿1-Table_S3_Gene_features_genereated_by_different_algorithms_for_differentiating_MPM_immuen_subtypes
Caption: resulted in a panel of 94 genes selected by at least four algorithms. ( **Supplementary Table 2**)  Click here for additional data file

Genes (168): DRP2, SETD6, ABCA7, HERC6, SYNRG, ARSJ, ZNF385D, SLC8A1, PELI2, EAF2, S100A4, ZNF692, NUP210, ARHGAP10, RNF19B, SLC17A9, ESRP1, ZNF107, BRCA2, CCDC88A, PEX5, APOBEC3G, CTNS, RGS4, KCNAB2, SORT1, SDC3, RAP2A, BRD4, SEMA4D, HAS2, GATA3, CIITA, VOPP1, HCFC1R1, CALB2, CCR5, EFNA4, TGFB1, MITF, DAPP1, ARL1, BIRC3, MON2, NUDT11, RASSF4, FCGR2B, ABHD3, SSH1, TNIP3, CCR2, IL2RG, TFAM, NFE2L3, CASP3, TNFRSF9, MLPH, BATF, VAMP8, ENTPD3, HACL2, RASSF2, NECAP2, TDP1, CNIH3, KITLG, SIPA1, BTN2A2, OTUD7B, TDO2, PRDM8, AKR1C3, DDR2, TNFRSF10D, GALNT11, TOP6BL, ECM1, PIM1, SLC15A1, TMEM186, INPP5A, CSF2RB, GGNBP2, VAMP5, RASGRP3, LRRC8D, ASXL2, ZNF302, BTN3A2, PLA2G4C, DOCK1, IL12RB1, AKAP5, STAMBPL1, MICB, C5AR1, COX7C, PDGFB, PLCE1, NINJ1, PDCD1LG2, PPFIBP1, QTRT1, VAV3, GPR132, ARHGAP4, SLIT3, PTK2B, MMP1, DOC2A, IKZF1, ARHGAP19, OGDHL, DHCR7, APOC1, SGPP1, LRP4, DENND1A, PPOX, KCNIP1, CCNG1, SLC22A3, COQ9, MMP24, MTMR4, KLHL20, NID2, TRMT2B, LCP2, GLRX, CTSB, IL10RA, LCP1, NOTCH3, CD72, STK10, PPP1R11, DENND2D, APRT, CYLD, N4BP2L1, C14orf132, STX4, KCNK1, CTSH, ARHGEF2, PTPN2, ATIC, RPS6KA2, SNRNP35, GGPS1, CCR9, NME3, CRY1, DNMT1, CCL23, PHC3, RWDD3, POPDC2, KCNJ15, PTPRC, ARMC9, XPA, RTN1, SLC2A4RG, EBI3, PRKACB, NSUN7
Column: Table_2.xls-工作簿1-Unnamed_1; Table_3.xls-工作簿1-Unnamed_1
Caption: resulted in a panel of 94 genes selected by at least four algorithms. ( **Supplementary Table 2**)  Click here for additional data file

Genes (149): PYHIN1, TNFSF8, SH2B3, TBXAS1, C1QB, TLR8, CD3E, CXCL9, LST1, ALOX5, PRKCH, SLAMF8, IL10RA, SIRPG, ITGA4, LAIR1, BTK, DOCK10, SP140, CLEC7A, PTAFR, KMO, TRPV2, LYZ, CORO1A, APOL3, NCF4, CD37, CTSS, APOBEC3G, IL21R, SELPLG, WIPF1, PTPN7, RNASE6, SAMHD1, PLEKHO1, FGD2, WAS, SLCO2B1, TRAF3IP3, SPI1, ITGB2, NPL, CD2, PLCG2, NCKAP1L, HCK, ARHGDIB, CD3G, NOD2, CD52, CSF2RB, SASH3, CD72, LAPTM5, LILRB2, CD3D, GIMAP6, CD27, FLI1, LILRB1, CD74, RASSF4, CXCR6, PLEK, EVI2B, GMFG, CLEC4A, TLR4, DENND1C, CSF1R, CD4, GZMA, CD38, TYROBP, AIF1, IGSF6, PTPRC, PIK3CG, ARHGAP25, GCH1, CYTIP, CD8A, GPR65, MFNG, NCF2, GIMAP4, IKZF1, RUNX3, HCLS1, RAB20, CST7, LCP1, LPXN, RAC2, LCK, ST8SIA4, CXCL10, PTPN6, LILRB4, ITGB7, LCP2, SLA, DOCK2, ADAMDEC1, CCL5, CYBB, MS4A6A, CCR1, C1QA, IL12RB1, ITGAL, FPR3, SYK, ITK, CXCL11, CD53, IPCEF1, AIM2, TFEC, CD84, FGL2, CMKLR1, MYO1F, BATF, CD86, SIT1, IRF8, IL2RG, CD96, AOAH, ARHGEF6, GNA15, CD48, CYTH4, VAV1, BCL11B, MAP4K1, FCER1G, CCR5, AP1S2, DENND2D, P2RY10, BIN2, ITGAM, PTPN22, GZMK, TRAT1
Column: Table_2.xls-工作簿1-Unnamed_2; Table_3.xls-工作簿1-Unnamed_2
Caption: resulted in a panel of 94 genes selected by at least four algorithms. ( **Supplementary Table 2**)  Click here for additional data file

Genes (149): SLAMF8, CYBB, FGL2, PLEKHO1, PTPRCAP, ARHGDIB, LAPTM5, WIPF1, SAMHD1, C1QA, TLR8, SIRPG, LYZ, TRAT1, HCLS1, CD86, BCL11B, MAP4K1, CD300A, CD3G, IGSF6, GZMK, MPP1, IRF8, CD27, DOCK10, PRDM1, SH2B3, CXCR6, CCL5, ITGAL, PTPN7, TYROBP, LCP2, FPR3, ITGB7, AIM2, HCK, EVI2B, RUNX3, TFEC, CD72, ICOS, DOCK2, CD226, LCK, NCF4, TBXAS1, AOAH, TLR1, ITGA4, RAC2, BATF, TSC22D1, IL2RG, MYO1F, CD84, GIMAP6, CD53, PIK3CG, IL10RA, LILRB4, APOBEC3G, PRKCH, LILRB1, CD2, ITK, CLEC7A, SP140, GIMAP4, PLCG2, PILRA, FCER1G, CD96, PTPN22, FGD2, CORO1A, LST1, ADAMDEC1, DENND1C, EBI3, PTPRC, TAP1, BTN3A2, CMKLR1, CD3D, SLCO2B1, BCL2A1, IL12RB1, GPR171, LCP1, CTSS, CXCL13, SKAP1, GMFG, PLEK, MRC1, CD38, RASSF2, SELPLG, MS4A6A, TNFSF8, TNFRSF1B, ARHGEF6, SYK, BTN3A1, VAV1, SASH3, CYTH4, ARHGAP25, NCKAP1L, P2RY10, MFNG, CST7, CXCL9, FLI1, SLA, CD48, PYHIN1, IL21R, AIF1, GPR65, STAT1, LAIR1, BTK, CCR5, TNS1, GCH1, ZBP1, CD3E, BIN2, CSF2RB, NKG7, CSF1R, TRPV2, RASSF4, RHOH, CD37, SIT1, CD52, LAP3, IKZF1, TRAF3IP3, CD163, GZMA, C1QB, CD4, LPXN, NAGA
Column: Table_2.xls-工作簿1-Unnamed_3; Table_3.xls-工作簿1-Unnamed_3
Caption: resulted in a panel of 94 genes selected by at least four algorithms. ( **Supplementary Table 2**)  Click here for additional data file

Genes (321): IL10RB, RPL41, NINJ2, IL1B, TXNIP, NAIP, SRPX2, PTPRC, RASSF2, IGFBP2, MAD1L1, QPCT, CFL1, OR7E24, CXCR3, MMRN1, LCMT2, NACA, CHRNA1, PRPS1, MAPKAPK5, STT3A, PSMB2, SLC7A8, KLHL27, PIERCE1, SDC2, USF2, B4GALT4, COL6A1, PCDH12, CSF2RB, BTK, NCKAP1L, EHD1, RPLP1, PRR11, PPP4R4, GPRC5B, STRA6, CACNA1C, HMGB2, SLC26A2, LACTB2, ETHE1, RAC2, TNFAIP6, CCDC85C, OR7A17, WDR6, PSAP, SSPN, SLC2A9, NAPA, GGA3, CCNT1, AHR, ATP6V0C, CSNK2A2, BAHCC1, HCK, B2M, TRIM22, RPL37A, TLE4, BZW2, NME4, ABCB7, ARHGAP4, UNC45A, DOCK2, FBLN2, AGBL5, SMAD7, PTPRO, ITGB7, RNF32, GALT, SASH3, MSL1, MYO19, SALL2, SLIT3, DPP8, B3GALT1, CYP2E1, CD8B, FOSB, SLC2A11, PCDHB6, ERMP1, MFAP2, CNOT6, BATF3, RPL31, LRRFIP1, ORC3, AGAP2, ITIH5, RAP2A, MGAT5, FOLR1, EEF1D, SLC25A3, NRAS, PLAU, LCP2, TPST2, RPS18, COL1A2, M6PR, ACAT2, BTN3A2, PRKG1, TLN2, CD163, HSD11B2, UBA5, SPCS2, TERF2, CD93, RGS11, RASSF7, RPLP0, STC1, SHC3, NFU1, CD53, LCP1, OAS1, FKBP4, SLBP, SPOCK1, TRIP11, FANCC, POMP, CHST11, CD63, CCL21, CASP8, NFATC2IP, CLDN14, CD180, SETD1B, NFIX, MAP2K5, IFNG, PYCARD, HSPB7, RPAP2, COL5A3, PDGFC, ENPP2, RB1CC1, NR2C1, APBB1IP, RWDD3, NELL2, BATF, TOR1AIP2, RBCK1, GNAI2, GNAZ, LGALS3, NPM1, CNN2, CEP164, KRT6B, GNS, PPEF1, ZNF682, DENND1B, METTL9, PYGO1, INTS3, NDN, SNCG, ACOT7, PTN, VPS53, NCF4, TRPC6, LGALS1, TPT1, MLPH, ABCF2, NTF3, EMP2, RPS2, EID1, CHRNB4, SOCS7, NDST1, PSTPIP1, ODC1, ITGAE, TNKS, SGK2, PPP1R13B, CD81, APOBEC3C, EDEM2, SLC48A1, ATP6V1F, CCL5, CANX, ZIC1, CMKLR1, INTS9, MST1, LY86, AAAS, EREG, NT5M, LPXN, LASP1, TXN, RPS3, POLR2A, CACNG4, TNFSF11, CDH5, NALF2, USP4, MAP4K1, TUBA1A, BBS4, BGN, MEF2C, CCR8, ITGAM, CLSTN2, LALBA, APBA3, MAGEF1, ERBB2, FOS, GRAMD1B, CDIPT, PON3, BAP1, MERTK, DAZAP2, ABCD1, ACTB, PRPF38B, GPR19, SAT1, HNRNPA1, STIM1, SP140, COX4I1, ACACB, CD244, FMNL1, TNS1, IFT70A, ELMO3, LIF, ASGR2, ZNF146, NPC2, CDC45, TNFSF8, ACTR2, S100A10, ELF5, PDGFA, CCDC88A, ZBTB48, POSTN, CXCL13, NDUFA9, HIRIP3, TUBA1B, CD2, STAU1, CHEK2, NOS3, PLS3, SUCLG1, FANCG, PMM2, PHF14, MCOLN3, ARVCF, NDUFB8, KRT10, FAM171A1, RNF39, HUWE1, SH2B3, RBM42, FGG, PCSK7, PPM1B, SFTPC, CLIC3, FGF14, CYBB, UBAP2, YBX1, CDH1, RPL23A, MANEA, GK3, FAS, DUOX1, CD4, KLF10, MAPT, TNPO2, VASP, PTPN2, USP22, SSR4, EPHB4, DMXL2, TSPO, CD3D, TMSB10
Column: Table_2.xls-工作簿1-Unnamed_4; Table_3.xls-工作簿1-Unnamed_4
Caption: resulted in a panel of 94 genes selected by at least four algorithms. ( **Supplementary Table 2**)  Click here for additional data file

Genes (125): CXCR6, LYZ, CD37, GLT8D2, CCR5, CD52, CD27, ITGAL, CD48, CD8A, CD38, IL2RG, PTPN22, BTN3A1, ITGA4, CD3G, SELPLG, TNC, CYBB, ARHGDIB, CD3E, CD2, MFNG, DOCK2, CXCL13, CD84, FGD2, HCK, TNS1, TNFAIP6, IKZF1, ITK, THBS1, CXCL9, HAS2, ICOS, ITGB7, ADAMDEC1, WIPF1, LAIR1, CSF2RB, ARHGAP25, NCKAP1L, SASH3, TRAF3IP3, GIMAP6, GNA15, FGL2, CYTH4, GZMA, TSC22D1, CD96, HCLS1, BTN3A2, DOCK10, AOAH, IL21R, VAV1, CD3D, BTK, CXCL10, FCER1G, SLAMF8, PIK3CG, PTPRCAP, LCK, PRKCH, SIRPG, FPR3, BCL11B, PPFIBP1, P2RY10, TLR4, BIN2, IGSF6, GMFG, TLR8, EVI2B, RASSF2, CD4, SIT1, GIMAP4, RASGRP3, FLI1, RASSF4, MMP1, CYTIP, PLEKHO1, IRF8, SP140, APOBEC3G, CD93, VCAN, IL10RA, CORO1A, SH2B3, CMKLR1, CDH5, GZMK, CCL5, C1QB, CD86, GPR171, LPXN, AIF1, GPR65, LCP2, CD53, RAC2, CTSS, AIM2, PLEK, LILRB4, MAP4K1, LCP1, TRAT1, C1QA, SLA, TFEC, PYHIN1, PTPRC, SLCO2B1, TRPV2, ARHGEF6, TYROBP
Column: Table_2.xls-工作簿1-Unnamed_5; Table_3.xls-工作簿1-Unnamed_5
Caption: resulted in a panel of 94 genes selected by at least four algorithms. ( **Supplementary Table 2**)  Click here for additional data file

Genes (93): SLCO2B1, SASH3, AIF1, CMKLR1, IL21R, SH2B3, CD27, SELPLG, FLI1, IRF8, PTPRC, FCER1G, ARHGDIB, BTK, PIK3CG, LCP1, C1QA, CD38, RASSF2, CD3G, CD52, CCL5, LYZ, CD2, CD84, CD96, TFEC, TRPV2, PLEKHO1, PYHIN1, CD4, CD3E, ITK, EVI2B, GMFG, CD48, LPXN, CXCR6, MAP4K1, ADAMDEC1, ARHGEF6, GPR65, LCP2, RAC2, ARHGAP25, DOCK10, GIMAP6, SIRPG, CD53, C1QB, HCK, CCR5, TRAF3IP3, CYTH4, PRKCH, NCKAP1L, CD37, MFNG, IL10RA, CSF2RB, CD86, GIMAP4, NCF4, P2RY10, IKZF1, IL12RB1, CD72, SIT1, APOBEC3G, HCLS1, GZMA, VAV1, DOCK2, CYBB, BTN3A2, SP140, PLEK, TYROBP, CXCL13, RASSF4, BATF, GZMK, IL2RG, FPR3, CTSS, CD3D, SLAMF8, CORO1A, ITGAL, LCK, CXCL9, ITGB7, BCL11B
Column: Table_2.xls-工作簿1-Features_selcted_for_following_procedure
Caption: resulted in a panel of 94 genes selected by at least four algorithms. ( **Supplementary Table 2**)  Click here for additional data file

Genes (127): BIN2, SASH3, BTK, LPXN, WIPF1, CYTH4, SLAMF8, GIMAP6, CD38, CD72, LCK, ITGB7, RASSF2, DENND1C, FPR3, FLI1, SYK, NCF4, GZMK, TRPV2, CD3E, TRAF3IP3, CD52, VAV1, SIT1, TLR4, TYROBP, CD8A, CD27, MS4A6A, IRF8, BTN3A2, IL12RB1, PTPRC, CXCL13, P2RY10, PIK3CG, PYHIN1, GMFG, SELPLG, CD4, CXCL9, LYZ, MFNG, PTPRCAP, CD3G, SLA, CTSS, IL10RA, PTPN22, SP140, CD53, AOAH, SAMHD1, IKZF1, SIRPG, CSF1R, C1QB, CST7, CLEC7A, CYBB, PTPN7, LCP1, GPR171, PRKCH, ITK, ADAMDEC1, CD48, RAC2, CD2, RUNX3, BATF, ITGAL, LAPTM5, AIM2, C1QA, LAIR1, ARHGDIB, LILRB4, TRAT1, CD96, CD84, DOCK2, CD3D, EVI2B, TFEC, CYTIP, HCK, CD86, TLR8, CORO1A, CSF2RB, PLEK, MAP4K1, FCER1G, SH2B3, BCL11B, CD163, CCL5, IL2RG, AIF1, CCR5, APOBEC3G, CD37, GZMA, HCLS1, CMKLR1, ICOS, TNS1, LCP2, GPR65, IGSF6, ARHGEF6, RASSF4, SLCO2B1, ITGA4, TNFSF8, CXCL10, DOCK10, FGD2, IL21R, FGL2, NCKAP1L, GIMAP4, CXCR6, PLEKHO1, ARHGAP25
Column: Table_3.xls-工作簿1-Features_selcted_for_following_procedure
Caption: All the models metrics of gene features filtering and selection process were stored in **Supplementary Table 3**  Click here for additional data file

Paper: PMC9552848
